Paper: PMC3293256
Gene lists read by software from the paper's tables and supplementary files (Rummagene). Names were converted to human gene symbols, whatever the organism studied; row order is not kept.

Column: fmicb-03-00044.nxml--Target
Caption: modulate gene expression post-transcriptionally by targeting mRNAs for degradation or translational repression. miRNAs are **2**  Summary of KSHV miRNAsTHBS1BCLAF1TWEAKRBACH-1MICBp21RBL2NFKBIAKSHV RTA
Genes (8): THBS1 BACH1 TNFRSF12A RBL2 TCEAL1 NFKBIA BCLAF1 MICB
